Paper: PMC6172623
Gene lists read by software from the paper's tables and supplementary files (Rummagene). Names were converted to human gene symbols, whatever the organism studied; row order is not kept.

Column: ajplung.00002.2018.nxml--Gene
Caption: each gene to β-actin gene following the 2−ΔΔCt method. The primers are shown in **Table 1**  Quantitative real-time PCR primerxCTNR1NR2ANR2BNR2CNR2DNR3ANR3BSDF-1CXCR4Collagen ICollagen IIISRYGFPβ-Actin
Genes (9): GRIN3B, GRIN2D, GRIN2A, GRIN2C, GRIN2B, SRY, GRIN3A, SLC7A11, CXCR4
